Source: Rummagene, which extracts columns of genes from supplementary tables. Genes are given as human symbols even where the study used another organism, and not in the table's order.

Genes (28): NUGGC, PIK3R2, GJB7, CHAD, CBLB, ATG4C, JAGN1, SIM2, USP42, CIMAP1A, ATP2B2, NOXO1, MCU, ZNF71, CDIP1, SACK1C, SEC62, SIMC1, CELF4, DYNAP, KDM4B, ELAC2, OR1D2, CABYR, TGM3, UACA, SAC3D1, ZNF827
Column: mmc1.docx-1-Gene_ID
Caption: Supplemental Tables 1–7 and Supplemental Figures 1–3

Genes (31): SACK1C, GJB7, CHAD, SEC62, ZNF71, UACA, ATP2B2, DYNAP, LRRFIP2, USP42, ELAC2, RGS3, CDIP1, SIMC1, SAC3D1, ZNF827, SIM2, KDM4B, CBLB, ATG4C, CELF4, NUGGC, CABYR, NOXO1, PMS1, MCU, CIMAP1A, JAGN1, TGM3, PIK3R2, OR1D2
Column: mmc1.docx-2-Gene; mmc1.docx-3-Gene; mmc1.docx-4-Gene
Caption: Supplemental Tables 1–7 and Supplemental Figures 1–3

Paper: PMC8352204
